Source: Rummagene, which extracts columns of genes from supplementary tables. Genes are given as human symbols even where the study used another organism, and not in the table's order.

Genes (26): NLRP3 NLRP12 RIPK1 LACC1 STING1 IL36RN IL1RN DNASE2 ARPC1B RBCK1 NLRC4 TNFRSF1A NOD2 SH3BP2 CARD14 RNF31 WDR1 COPA PLCG2 TRNT1 NLRP1 LPIN2 RELA OTULIN ADAM17 MVK
Column: v1.xml-Tabelle_1-Akronym

Paper: PMC7484157
